Paper: PMC11699013
Gene lists read by software from the paper's tables and supplementary files (Rummagene). Names were converted to human gene symbols, whatever the organism studied; row order is not kept.

Column: 12672_2024_1699_MOESM1_ESM.xlsx-Supplementary_Table_1-Supplementary_Table_1_Details_for_the_SNPs_related_to_proteins
Genes (750): FTCD, CD46, FCRL3, AOC3, LRRC15, IL17RD, S100A6, ASPN, CDON, CD274, TCP11L1, CHST11, LILRA4, LRIG3, CNTN6, CST4, LRFN4, FCRL1, COLGALT1, DPT, CRNN, BTD, BTN3A2, GPR37, ALB, F13B, GLT8D2, TCN2, FCGR2A, HAVCR1, ATF6B, ROR2, APOL2, SPINK4, RPN1, SEMA4D, DCPS, SPINT2, AMY1A, SEMA6D, IL1R2, SIGLEC12, PROS1, F10, IL18RAP, CYTL1, PPIH, CPXM1, LEPR, AMY2A, GCA, MSMB, IDI2, FABP2, LIPN, CFHR4, CNTN2, NCF1, LAMC2, GHRL, SERPINA3, IGFBP3, C19orf53, VWF, REG1A, HINT1, FBLN7, TGFB1, EPHB1, EPHA1, PTGR1, APOL1, SDF2, OXSR1, SH3GLB2, FCER2, NELL1, LBP, EBI3, PIGR, NOTCH2, PDGFRB, NIF3L1, CFHR1, CTSB, ITIH2, HSP90B1, AOC1, INPP5D, IL27RA, C1QTNF4, GPNMB, DKK3, RNPEP, NPL, OBP2B, SERPINA10, CAPN2, ITIH3, CALCB, SIRPB1, PRTG, FKBP7, CNTFR, BPNT1, ENPP5, IL5RA, ROR1, CYB5R2, SIRPG, CLEC11A, NFASC, PPID, AAMDC, APOH, CSF2RB, CPA4, TREM1, LRP11, ME1, DDR1, CRHBP, TPSAB1, MDGA1, ATRN, PRCP, SNX11, GLCE, MFAP2, SIGLEC5, ACHE, CNTN1, MERTK, PPM1F, MYOC, CTSH, NUDT2, COL2A1, SERPINE2, PCSK9, IL18R1, CFI, FOLR1, SMPD1, CNRIP1, ACAT2, ENTPD5, ADGRF5, SERPINA1, FUT5, CCL7, CD55, CD8A, MICB, GM2A, KLK8, APOA5, MLN, SCG3, PSMB4, ECI1, ACVRL1, CHIT1, C3, NCAM2, ST3GAL6, SELP, GIMAP4, VEGFA, CAPG, SEMA5A, SNX15, NQO1, HDGF, LY9, SNCA, ADGRE2, CCL25, KIAA1549L, SH3PXD2B, OAF, AGRN, LILRA5, CFHR5, POMGNT2, ENGASE, GIPC2, GLIPR2, SLAMF6, TMPO, PI3, TIMP4, NRP1, IGFLR1, SAA4, DCC, CST3, NTN1, PRKCSH, CCL18, LCT, SCUBE3, ART4, FN1, IL17RA, CHRDL2, TGM3, CLSTN2, ALAD, WFDC1, OXT, SH3BGRL3, FCRL4, GFRAL, POGLUT1, MGMT, FCRLB, PDCD5, DNAJC30, CSTB, REG3G, ASIP, SRA1, COA4, PLG, BCHE, IL16, SIGLEC14, C1QTNF9, PADI4, PCOLCE2, GLRX2, CNTNAP2, ADAMTS13, NTNG1, TPPP3, PMM2, FLRT3, MRI1, KDR, PMEL, SERPINF1, ABO, TIMP3, ENPP7, CKM, HCLS1, BCAM, ISG15, GPC5, QDPR, ART3, GSTA1, RTP4, GSTM4, IL10RB, BDH2, CCDC134, MANSC1, HSPB1, CFB, FCN1, MVB12B, GGH, C1S, CFHR2, ST6GAL2, CBLN1, SHMT1, CNDP1, TNC, CLEC12A, ACE, GNPTG, HGFAC, CD209, MATN4, IL11RA, MGP, CD300LG, B4GALT2, C5, ATXN3, GSN, NUDT9, TCL1A, CHD1L, CRTAM, DKK2, COCH, LILRB3, SCARF1, OSMR, HDHD2, AMY2B, QSOX2, AKR1B1, FUCA1, RGMA, SECTM1, POFUT1, ATIC, COL6A2, AKR1C4, IGFBP7, CCL14, MATN3, AIF1L, ASPSCR1, ARSB, FAM3B, GKN2, MX1, ARL3, NPTXR, ACYP2, SIGLEC11, CHI3L1, NCR3, FUT8, TP53I3, STX7, GP1BA, TAPBPL, SERPING1, ENPEP, ATP1B2, CD7, CST6, ICAM1, IL15RA, HNMT, PTGFRN, NAGPA, ADAM23, MDP1, MBL2, DEFA3, GAS6, SERPINA11, C1QL1, GFRA2, LRP4, CST5, SRGN, CTSC, MMP10, HAVCR2, TPST1, CCL8, MARCO, GPC1, IL6R, HP, CTRB1, CCL16, LILRA2, FREM1, SOD3, B3GLCT, SFTPD, ADAMTS5, PLEKHO2, TMEM106B, H6PD, DDOST, GSS, KLK10, RARRES1, UGT1A6, GSTZ1, NID2, FLRT2, ACP5, PLA2G2A, GREM1, HSDL2, CRIPTO, GPX7, POFUT3, CYB5D2, MAN2B2, APOE, PLXNB2, TPSB2, CD300A, THBS2, SPON2, SPARCL1, WARS1, SELENOF, BOLA1, WFIKKN2, CAB39L, PGM1, GZMB, MANEA, APOL3, HLA-C, CILP2, CPN2, C1QC, CTRB2, CDCP1, CPPED1, MMP8, APMAP, CNTN4, TTPAL, NMRAL1, TNFAIP6, FRZB, PROC, ACY1, SAA2, THG1L, SULT1A1, POGLUT3, PCSK7, XCL1, CPNE1, LILRA1, FCN2, MST1, VSTM1, KLK14, MASP1, CCL15, ISLR2, GALNT14, SPINK6, GSTA2, HABP2, CHMP4A, IGSF8, CA10, ANTXR2, PTPA, EGFLAM, GGT5, NPW, CTSS, PPIL1, PRRX1, VIT, P4HB, SIRPA, SERPINF2, TREM2, SPINK7, HEBP1, CTSE, ECM1, PROCR, COLEC11, PLXNA1, IGF2R, IGLL1, SDCBP2, GFRA1, FAM151A, KNG1, PREP, C6, SCN3B, SELL, ITPA, TLR10, PENK, TSTD1, CFH, CPTP, AP1G2, QSOX1, SVEP1, OGN, DPP7, MMP7, OLFM2, FAH, F5, IL1RAP, SERPINA5, GRAMD1C, ZBP1, HIBCH, RAET1L, KLK7, ACAN, ERAP2, ADGRD1, GAA, GLTPD2, NUDT16, CCN4, NAGK, PAM, NPPB, SPON1, TXNDC15, KLK11, LILRB2, CR1, CST2, MANBA, NT5C, YWHAB, SERPINA4, ITIH4, ERAP1, NAXE, ICOSLG, KREMEN1, ACADM, RNASE6, NT5E, LRPAP1, TIRAP, GSTM3, CBR3, SWAP70, VEGFC, AKR1A1, PDCD1LG2, PLXNC1, FAM171B, SPINT3, FUT3, UGDH, CA8, PPT1, ADH7, CDH11, SLITRK3, BST1, MXRA7, GSTM1, ESD, C8G, NTM, A4GALT, TFF1, IL17RB, RARRES2, PROK2, PLXND1, PPIC, INHBC, RMDN1, B4GALT6, PLTP, FBP2, GNPNAT1, VTN, ANGPTL1, MANSC4, SLAMF7, PSG5, FGL1, RELN, CLSTN1, PRSS3, LTK, CA6, FCGR3A, ACP6, ANKRD16, CRTAC1, BPIFB1, CD33, PSAPL1, LEFTY2, LYZ, PDGFRL, GSTP1, LILRA6, CRYZ, ANXA4, PILRA, COMMD10, MAPK3, KIR2DL4, ALDOB, CNTN5, REG1B, CRISP2, ALPP, EPS8L3, TNR, HPGDS, GHR, ENPP2, SHARPIN, PSG9, CTHRC1, TYMP, IL36R, TNXB, STARD10, RNASET2, MIA, MPO, SPAG7, THSD1, KYNU, LZTFL1, NT5C3B, TLR3, SAA1, ANG, FN3K, LGR5, C4BPA, MICA, SPATA20, AZGP1, CLYBL, ERO1B, PCYOX1, GLDN, LGALS3, CAT, B3GNT8, F7, PPIE, SERPINA12, FETUB, SMPDL3A, GALNT4, MMP1, CD109, PDHX, ALPG, COL10A1, PGLYRP2, HRG, APOB, LILRB5, TTLL12, GP6, COL11A2, SERPINB8, LIPG, BPI, F11, LRIG1, LACTB2, ASAH2, VNN2, QPCT, THY1, NMB, ENO3, AHSG, BTN3A3, FCGR2B, A1BG, BCAT2, COL6A1, ICAM5, MMP12, CMPK1, AMIGO1, RNASE3, CCL3, ENTPD6, SGSH, GSTO1, CDNF, CHN1, SFRP5, KLB, ITIH1, GNLY, FCN3, QPCTL, SEMA3E, SIGLEC6, VSIR, AGT, CD14, PARK7, CYP2C19, BCAN, CCL23, CD177, TMEM190, FAHD1, CLN5, KIR2DL3, MAX, TTC9, TECTB, ICAM4, CPQ, NTAQ1, ACYP1, CD300C, BPNT2, ADA2, INHBB, MSR1, TMEM132A, CBLN2, PRTFDC1, MMAB, LRRN1, RAB5A, S100A12, GXYLT1, IDH1, PDIA5, MTHFS, FAM177A1, PIP, SIGLEC9, SFTPB, CST1, LILRB1, KLK13, EPHB6, SIGLEC7, TCN1, EFNA1, C7, FABP1, S100A7, RELT, AGFG2, DPEP1, RIDA, C2, EPHB2, GNMT, B3GAT1, PGP, NAAA, SMOC2, BTNL8, PCSK1, BTN2A2, FAS, MDGA2, NUDT15, LHB, FGFBP3, SCPEP1, CRLF1, IFNAR1, UGT1A1

Column: 12672_2024_1699_MOESM1_ESM.xlsx-Supplementary_Table_2-Supplementary_Table_2_The_association_between_proteins_and_CLL_in_the_MR_analysis
Genes (745): REG1B, UGT1A6, NTAQ1, VSIR, MSMB, QDPR, SRGN, HDGF, IL5RA, TPSB2, PAM, GNLY, NTNG1, KREMEN1, ERAP2, FAM3B, PROCR, GSS, ICAM4, SNCA, CPXM1, PLXNB2, IL36R, ACAN, CLSTN1, TECTB, EFNA1, MLN, GSTM3, SAA2, BCAN, COL6A1, B3GNT8, LIPN, FCN2, FLRT3, GXYLT1, GFRAL, IL16, GSTA1, STX7, MST1, EPS8L3, QSOX2, ATIC, PROS1, ECI1, NFASC, ACY1, C7, SIRPB1, ABO, LCT, TYMP, CNTNAP2, QSOX1, IFNAR1, SNX15, THSD1, LRIG1, PARK7, ADA2, GLTPD2, PRSS3, APOB, TP53I3, SIRPA, HSDL2, SDF2, VWF, BTN3A3, AMY1A, GSTP1, LRRC15, CCL7, CBR3, CYB5D2, MARCO, BPI, FN1, SERPINA10, ACP6, BTNL8, CTHRC1, KLK8, PPIC, PSMB4, APOE, KLK7, CRIPTO, CSF2RB, APOA5, SHARPIN, ATXN3, PPM1F, RIDA, HCLS1, TNR, MDGA1, PROC, SLAMF6, MBL2, ANKRD16, SFRP5, SPATA20, HDHD2, DPEP1, SEMA3E, VEGFC, ST3GAL6, GZMB, AZGP1, RELN, HINT1, A4GALT, YWHAB, CLEC11A, LGALS3, FCRLB, SMOC2, CCL18, AMY2A, PDIA5, C8G, FKBP7, CPNE1, TLR10, B4GALT2, POGLUT3, ANG, SPAG7, CHST11, TCN2, HAVCR1, ENTPD6, MDP1, CAB39L, TCP11L1, CDON, SERPINA12, GFRA2, ADH7, SIGLEC11, TREM1, GLIPR2, GALNT14, FCRL4, MTHFS, COMMD10, F11, THG1L, KIAA1549L, THBS2, FCGR3A, CNTN5, CD33, NQO1, FRZB, EGFLAM, BST1, IL17RA, PSG9, CRISP2, FCGR2B, CTSE, PTGR1, BTD, TNC, GLRX2, HIBCH, NCF1, PTGFRN, NIF3L1, AP1G2, INHBC, ITPA, SPINK6, ADAMTS5, HRG, GREM1, LILRB1, ACE, ICOSLG, AOC3, PLA2G2A, CLEC12A, CFB, ADGRD1, CTRB1, NUDT15, ITIH3, BPNT2, ALPP, CD14, SERPINB8, RTP4, SH3GLB2, IDH1, THY1, SERPINA11, RPN1, SFTPD, ERAP1, RNASET2, STARD10, C1QTNF9, MVB12B, APOL2, ATRN, PROK2, PRCP, FUT8, KIR2DL4, TTLL12, RAB5A, HSPB1, BCAM, SH3BGRL3, ACP5, GCA, FREM1, TNFAIP6, ENTPD5, LIPG, CRLF1, MMP12, CA8, NT5C3B, CSTB, NAGK, AMY2B, OXSR1, ASAH2, CD300A, NAGPA, RGMA, ECM1, C4BPA, INHBB, TFF1, CAPN2, KLB, BTN3A2, MAX, ARSB, CPPED1, WFIKKN2, CNTN1, SIGLEC12, NPL, NT5E, GAS6, B3GAT1, IL6R, LILRB5, FAM177A1, SPON2, IL18RAP, LILRA1, CNTFR, CCL3, SECTM1, CTSC, ENO3, MMP7, CLN5, REG3G, F10, MASP1, DEFA3, AAMDC, MAN2B2, ENPEP, CHN1, COA4, SCN3B, CTSS, IDI2, PILRA, ALAD, GRAMD1C, PMM2, DKK3, PPIH, FAH, NUDT16, ANGPTL1, CYTL1, CYB5R2, C1QTNF4, GAA, CD274, SNX11, DDOST, ICAM1, PDCD1LG2, VTN, NCR3, OGN, AGFG2, KLK14, MRI1, ICAM5, IL11RA, SOD3, SPINK7, CFHR4, AGT, TIMP4, F5, MANSC1, LRIG3, ASPN, SELL, ITIH4, TTPAL, AKR1A1, SERPINF1, TMEM106B, NTN1, OXT, DPT, IL27RA, CFH, BDH2, GSTO1, VEGFA, GP1BA, PPID, HP, FUT3, CNTN4, SELP, GSTM1, SFTPB, MFAP2, GKN2, IGFBP7, SIRPG, CRHBP, PGLYRP2, EPHB1, LILRA6, KLK13, SAA1, DNAJC30, TLR3, COL11A2, QPCT, A1BG, TIRAP, IL15RA, SIGLEC6, OLFM2, CFHR5, MPO, FUT5, IGSF8, GALNT4, TXNDC15, KDR, MX1, BTN2A2, RMDN1, TTC9, VNN2, ME1, ST6GAL2, P4HB, ALDOB, FGL1, NID2, ADGRE2, APMAP, ADGRF5, GIPC2, PDHX, WFDC1, CLYBL, COL10A1, FCN3, DDR1, PPIL1, ENGASE, ITIH1, GNPNAT1, LILRA2, CHMP4A, H6PD, PLG, LILRB3, SERPINA3, FAM171B, TPPP3, LEFTY2, IL10RB, NTM, NUDT2, FAS, SIGLEC14, ADAMTS13, PMEL, SPARCL1, FABP1, NPW, FBLN7, ROR1, GSTZ1, C5, IL18R1, IGFLR1, FAM151A, COL6A2, GSN, POGLUT1, PDGFRB, LACTB2, PCSK1, UGDH, SRA1, ASPSCR1, LILRB2, PDCD5, CDNF, GM2A, SVEP1, WARS1, LILRA4, PREP, BCAT2, REG1A, COL2A1, ISG15, MDGA2, CHD1L, CHIT1, MATN4, SLAMF7, PRTFDC1, MERTK, SCPEP1, NMRAL1, TPST1, SELENOF, C19orf53, CD300C, SLITRK3, FBP2, OAF, GHR, TIMP3, CHI3L1, ACHE, INPP5D, ARL3, CRTAM, SERPINA5, CST3, AGRN, CTSB, AKR1C4, CRNN, SERPINA4, TMEM190, NT5C, OSMR, LYZ, MMP1, PLXNC1, SMPDL3A, RELT, IL1R2, LAMC2, RARRES2, SEMA5A, KYNU, CCL23, CRYZ, CD300LG, HLA-C, CCL15, TGFB1, ENPP7, LRPAP1, S100A7, ADAM23, KNG1, SULT1A1, PCYOX1, DKK2, BPNT1, IGF2R, ASIP, SDCBP2, ENPP5, CAPG, CPA4, PIGR, FCER2, PDGFRL, TMPO, CTSH, B4GALT6, GPX7, CST6, S100A6, CST4, PSG5, AOC1, IL1RAP, ART4, SCG3, MANEA, MYOC, C3, ART3, CFHR1, MATN3, SHMT1, CRTAC1, VIT, CD177, ISLR2, CST1, FCRL3, VSTM1, PLXNA1, FGFBP3, CYP2C19, SCUBE3, SERPING1, ATP1B2, TSTD1, PADI4, SIGLEC9, AKR1B1, ACVRL1, SIGLEC7, PENK, NMB, RNASE3, NCAM2, SEMA6D, ACYP1, APOL3, ITIH2, CPTP, ANTXR2, POFUT1, GSTM4, COLGALT1, LHB, S100A12, LBP, PLEKHO2, CCN4, CD46, AMIGO1, FCGR2A, KIR2DL3, SPINT2, GGT5, MANBA, RARRES1, C1S, SERPINE2, GSTA2, DCC, CNDP1, SERPINF2, GPR37, LILRA5, FCRL1, FTCD, CA10, SGSH, LRP4, PLXND1, SMPD1, LRFN4, ALPG, GNMT, CDCP1, AIF1L, NELL1, FUCA1, PI3, NPTXR, FETUB, SEMA4D, APOH, C1QL1, MICA, PCSK9, SWAP70, NUDT9, CD109, TCN1, CNTN2, PPIE, NRP1, BOLA1, TREM2, FABP2, GGH, EBI3, IL17RD, HEBP1, CALCB, COCH, POMGNT2, MXRA7, FN3K, OBP2B, FLRT2, CR1, CD8A, PCOLCE2, MMP8, LRRN1, ROR2, FCN1, LEPR, SH3PXD2B, ENPP2, MGMT, PGM1, CST2, PRTG, C2, CPQ, PSAPL1, ALB, MAPK3, CD7, ACADM, CDH11, MMP10, MICB, SCARF1, GPC5, ATF6B, GLDN, CST5, CCL14, GP6, GPC1, MIA, CAT, TGM3, NPPB, APOL1, NAXE, CD209, NOTCH2, TAPBPL, CBLN1, TMEM132A, KLK11, CNTN6, UGT1A1, GLT8D2, EPHB2, GNPTG, KLK10, EPHB6, CHRDL2, GFRA1, PLTP, RAET1L, MMAB, CCDC134, ZBP1, DCPS, BCHE, GLCE, CPN2, IL17RB, HSP90B1, HABP2, LZTFL1, CCL25, ACYP2, SPINT3, MGP, PTPA, C6, B3GLCT, MANSC4, POFUT3, SERPINA1, GIMAP4, ANXA4, SPON1, F7, LGR5, ERO1B, ESD, PRKCSH, CMPK1, PPT1, TCL1A, HNMT, DPP7, TNXB, RNASE6, LY9, IGFBP3, PIP, MSR1, LRP11, AHSG, SIGLEC5, GHRL, CD55, CCL8, CBLN2, FOLR1, ACAT2, QPCTL, HGFAC, BPIFB1, CILP2, GPNMB, EPHA1, COLEC11, HPGDS, CLSTN2, CKM, FAHD1, C1QC, LTK, CCL16, XCL1, IGLL1, HAVCR2, CNRIP1, NAAA, SPINK4, F13B, RNPEP, CA6, SAA4, CFI, PGP
